Paper: PMC10088890
Gene lists read by software from the paper's tables and supplementary files (Rummagene). Names were converted to human gene symbols, whatever the organism studied; row order is not kept.

Column: jcav14p0793.nxml--Standard_names
Caption: Table **1**  Multivariate Cox analysis of proteins associated with ccRCC and the standard names of the proteinsMITFPTPN11IGFBP2PRKAA1/PRKAA2ACACARPS6KB1RRM2PEA15MAPK1/MAPK3UGT1ABRAFEIF4EBP1VCL
Genes (10): VCL, IGFBP2, PEA15, EIF4EBP1, PTPN11, RPS6KB1, RRM2, ACACA, BRAF, MITF
